Source: Rummagene, which extracts columns of genes from supplementary tables. Genes are given as human symbols even where the study used another organism, and not in the table's order.

Genes (9): ABCB1, CDKN1A, LIG4, HMBS, ACTB, ABCG2, RAD51, CHEK1, CDKN2A
Column: 41598_2025_Article_3159.nxml-Table_1-Gene

Paper: PMC12098888
